Paper: PMC11358128 (part 2 of 3)
Gene lists read by software from the paper's tables and supplementary files (Rummagene). Names were converted to human gene symbols, whatever the organism studied; row order is not kept.

Column: DataSheet1.xlsx-HZ_specific-Gene_name
Genes (1517): A1BG, AAK1, AASDHPPT, ABAT, ABCB7, ABCC3, ABCC5, ABCD1, ABCD4, ABCE1, ABCF2, ABHD13, ABHD17B, ABITRAM, ABLIM3, ABO, ABRAXAS2, ACAD10, ACAD8, ACAD9, ACBD5, ACCS, ACOT7, ACP3, ACSL3, ACVR1, ACVR1B, ADAMTSL4, ADAP2, ADGRG5, AEBP2, AEN, AFF3, AFF4, AFG2B, AGAP3, AGFG2, AGGF1, AGK, AGO1, AGPS, AHR, AIG1, AKAP9, AKIP1, AKR1C3, ALCAM, ALDH18A1, ALDH3A2, ALG2, ALG6, ALKBH6, ALOX12, AMBRA1, AMDHD2, AMPD3, ANAPC1, ANAPC4, ANGEL2, ANKFY1, ANKRA2, ANKRD27, ANKRD28, ANO10, ANO6, ANTKMT, AP3M1, AP5M1, APBA2, APC, APEX2, APOBEC3F, APPL1, AQR, ARAP2, ARB2A, ARHGAP18, ARHGAP19, ARHGAP21, ARHGEF12, ARHGEF7, ARID2, ARIH1, ARK2N, ARL1, ARMC6, ARMCX3, ARPC4-TTLL3, ARRDC4, ARSD, ARSG, ASB6, ASB7, ASCC3, ASF1A, ASNS, ASTE1, ASXL2, ATAD1, ATF5, ATF7, ATF7IP2, ATG16L1, ATG5, ATL2, ATP13A3, ATP2A2, ATP7A, ATP8A1, ATXN1L, ATXN3, ATXN7L3B, AZU1, B3GNT5, BAHD1, BANK1, BATF2, BBS2, BBX, BCAS3, BCAT2, BCL11B, BCL2, BCL9L, BCOR, BCS1L, BEX2, BICRAL, BKGD, BLOC1S4, BLOC1S5, BLZF1, BMF, BMI1, BMX, BNIP1, BNIP3, BOD1, BOLA1, BOP1, BORCS5, BORCS7, BPI, BPNT1, BRAF, BRAT1, BRCC3, BRD10, BRD3, BRD9, BRF1, BRPF1, BRPF3, BRWD1, BRWD3, BTN2A2, C14orf93, C15orf40, C18orf32, C19orf12, C1QA, C1orf35, C21orf91, C2CD2L, C2orf42, C4BPA, C5orf22, C6orf120, C8orf33, CA5B, CABP5, CACNA2D4, CACTIN, CACUL1, CAD, CALU, CAPN15, CAPN7, CARD6, CARD9, CARMIL2, CASP10, CASP6, CASP7, CASP9, CBX6, CC2D1B, CCDC117, CCDC125, CCDC126, CCDC137, CCDC186, CCDC25, CCDC50, CCDC61, CCDC71, CCDC88A, CCDC91, CCDC93, CCN3, CCND2, CCNT1, CCNT2, CCSAP, CCSER2, CD180, CD19, CD1C, CD226, CD274, CD28, CD300H, CD40, CD40LG, CD84, CD99L2, CDC14A, CDC23, CDC5L, CDC73, CDK5, CDKL1, CDKN2AIP, CDR2, CDYL, CEACAM1, CEACAM8, CEBPE, CENATAC, CEP120, CEP164, CEP170, CEP192, CES2, CFAP298, CFAP45, CGAS, CHCHD4, CHD1L, CHORDC1, CHST2, CIAO3, CIITA, CKAP5, CKLF-CMTM1, CLASP1, CLCN3, CLCN7, CLDN5, CLEC10A, CLIC4, CLIP4, CLN5, CLN6, CLSTN3, CLUH, CMTR2, CNNM3, CNOT4, CNOT6, CNOT9, CNST, CNTNAP3, CNTROB, COG2, COG3, COG5, COG8, COL18A1, COL9A2, COMMD10, COMMD2, COPRS, COPS7B, COQ2, COX11, COX15, CPEB2, CPNE5, CPSF2, CPT2, CRACR2A, CREBZF, CRIP2, CRISP3, CRTAM, CRTC3, CRY2, CSAD, CSNK1E, CSNK1G3, CSTF2T, CSTF3, CTC1, CTDSPL, CTDSPL2, CTNNBIP1, CTNS, CTSG, CTSO, CTTN, CUEDC1, CUL2, CWF19L1, CXCL5, CXCL8, CXCR5, CXCR6, CXXC5, CYB561, CYB561D1, CYFIP1, CYP2R1, DAGLB, DAPK1, DARS1, DBR1, DCAF1, DCP1A, DDHD2, DDX19A, DDX28, DDX60, DEAF1, DEMA1, DENND4C, DENND6A, DEPDC5, DESI1, DHDDS, DHFR, DHRS3, DHRSX, DHTKD1, DHX57, DIMT1, DIPK2A, DLG1, DNAJA3, DNAJB9, DNAJC11, DNAJC13, DNAJC14, DNAJC2, DNAL4, DNM1L, DNMT3A, DOCK9, DPH2, DPH7, DPP4, DPP8, DSC2, DSE, DTYMK, DUSP16, DUSP18, DUSP7, DVL2, DVL3, DYNC1LI2, DYNC2I1, DYRK2, E4F1, EAF1, ECD, ECI1, EDC3, EDRF1, EEFSEC, EFL1, EID2, EIF2AK3, EIF4ENIF1, EIPR1, ELANE, ELAPOR1, ELAVL1, ELK1, ELK3, ELK4, ELMOD2, ELMOD3, ELOA, ELP1, EMSY, ENDOD1, ENG, ENKUR, ENO2, ENTR1, EP400, EPB41L3, EPG5, EPHB6, ERG28, ERI1, ERLIN2, ERMAP, ESAM, ESCO1, ESS2, ETFDH, ETNK1, ETV3, EXOC2, EXOC8, EXOSC2, EXT1, EXT2, F2R, FAF1, FAM114A2, FAM120B, FAM13B, FAM168A, FAM193A, FAM199X, FAM217B, FAM219B, FAM228B, FAM234A, FAM3C, FAM76B, FANCL, FASN, FASTKD3, FASTKD5, FBRSL1, FBXL12, FBXL15, FBXL20, FBXO28, FBXO34, FBXO46, FBXO8, FBXW11, FCHO2, FEM1B, FEM1C, FGD4, FHIP2B, FHL1, FIG4, FKBPL, FLCN, FLNB, FLYWCH2, FN3KRP, FNDC3A, FNTB, FOXJ2, FOXJ3, FOXK2, FOXO1, FRMD3, FSAF1, FTO, FUZ, FXYD6, FYCO1, FYTTD1, FZR1, G0S2, GAB3, GABPA, GABPB1, GALC, GALK2, GALNT11, GALNT6, GALNT7, GANC, GAPVD1, GASK1B, GATA2, GATAD2B, GATB, GATD1, GBE1, GFM2, GGT1, GHRL, GIGYF1, GLCCI1, GMEB2, GMFB, GNA15, GNAZ, GNB4, GNB5, GNG8, GNL3L, GNPDA1, GOLM1, GORASP1, GOSR1, GPATCH8, GPD2, GPR107, GPR137B, GPR155, GPR174, GPR68, GPX7, GRK5, GSAP, GSE1, GSTM2, GSTM4, GSTZ1, GTF2A1, GTF2E1, GTF2F2, GTF2H1, GTF2H2C, GTPBP4, H2AX, H2BC17, H2BC18, H2BC8, H4C14, H6PD, HACD2, HACL2, HAUS8, HBS1L, HDAC6, HDAC9, HEATR5A, HEATR5B, HELZ, HERC2, HGD, HGSNAT, HIBADH, HIF1AN, HINT3, HIP1R, HIVEP1, HLA-DQB2, HMBOX1, HMG20A, HMGCS1, HPS6, HSD17B7, HSDL1, HSPA14, HTT, HUS1, IARS1, IBTK, ICE2, ICMT, IDH3A, IER5, IFFO1, IFFO2, IFT57, IGF1R, IGSF8, IKZF5, IL15RA, IL18BP, IL21R, IL6ST, IMPA1, ING3, ING5, INIP, INO80, INPP4A, INPP5B, INSIG2, INTS12, INTS14, INTS4, INTS5, INTS9, IPO11, IPO7, IREB2, ISOC1, ISY1-RAB43, ITGA6, ITGB5, ITLN1, ITPR2, IVD, JPT2, KAT7, KATNIP, KBTBD4, KBTBD7, KCNA3, KCNK6, KCNN4, KCTD10, KCTD13, KCTD17, KCTD18, KCTD21, KCTD7, KCTD9, KDM4A, KDM4C, KDM5B, KIAA0586, KIAA1143, KIF1B, KIF1C, KIF3B, KIFAP3, KLC4, KLF4, KLHL20, KLHL22, KLHL24, KLHL36, KLHL5, KLHL6, KLHL7, KLHL8, KLHL9, KLRC2, KMT5A, KPNA3, KPNA6, KREMEN1, KRR1, KSR1, KYNU, L3MBTL2, LDAF1, LDLRAD4, LEMD3, LEO1, LETM2, LGALS12, LGALSL, LIG1, LIG3, LINS1, LLGL2, LMAN1, LMBR1, LMNB2, LMTK1, LMTK2, LOC102724971, LONP2, LONRF1, LPAR5, LPIN1, LRFN1, LRRC28, LRRC41, LRRC42, LRRC47, LRRC8A, LRRC8C, LRRC8D, LRSAM1, LSG1, LTBP3, LTO1, LXN, LY75, LYRM2, LYSMD3, LZTR1, MAFK, MAGED1, MAGEH1, MAIP1, MALT1, MAML2, MAN2A1, MAP2K5, MAP3K13, MAP3K14, MAP3K4, MAPK13, MAPK7, MAPK8, MAPK9, MAPKAPK5, MARCHF5, MARCHF9, MARK4, MAVS, MBD3, MBD5, MBIP, MBOAT1, MBTD1, MCCC2, MCM4, MCM6, MCRIP2, MCTP1, MCU, MCUR1, MDC1, MDM4, MED1, MED14, MED17, MED21, MED22, MED23, MED7, MEF2C, MESD, METAP1, METTL14, METTL16, METTL21A, MEX3C, MFAP3, MFAP3L, MFN1, MFSD11, MGAT2, MGAT5, MGLL, MICA, MIDEAS, MIEF1, MIGA2, MIS12, MKKS, MKRN2, MMP8, MNT, MOCS2, MON2, MPO, MPP7, MRM3, MRPL57, MRTO4, MS4A3, MSANTD3, MSTO1, MT1E, MTA1, MTF1, MTF2, MTFMT, MTG1, MTHFR, MTM1, MTMR1, MTMR11, MTMR12, MTMR4, MTO1, MTOR, MTRF1L, MTRR, MUTYH, MYBBP1A, MYCL, MYL5, MYLK, MYO15B, N4BP2L1, NAALADL1, NAB1, NACC1, NACC2, NAGPA, NAIF1, NAPG, NAT10, NAT9, NAXD, NBPF10, NBPF9, NCAPH2, NCBP1, NCOA7, NDRG2, NDST1, NDUFC2-KCTD14, NDUFS1, NDUFV3, NEDD4, NELFA, NELL2, NF1, NFATC2IP, NFIC, NFS1, NFX1, NFYA, NFYB, NHEJ1, NIBAN2, NIBAN3, NIF3L1, NIPAL3, NIPSNAP3A, NKAP, NKAPD1, NKTR, NLRC3, NLRX1, NMD3, NOC4L, NOL4L, NOL6, NOP9, NPAT, NPIPB13, NPIPB3, NPIPB4, NR2C2, NR2C2AP, NRF1, NRG1, NSDHL, NSG1, NSMF, NSRP1, NSUN3, NT5C3B, NTHL1, NUP107, NUP160, NUP188, NUS1, NXPE3, NXT2, ODF2, ODF2L, OGFOD1, OGFOD2, OGG1, OLFM4, OLIG1, OPA1, OPN3, ORC3, ORC4, ORC6, OSBP, OSM, OTUD1, OTULINL, OXCT1, OXER1, OXR1, P2RY14, P3H1, P4HA1, PABIR2, PABIR3, PACS2, PAFAH2, PAGR1, PALM2AKAP2, PAN2, PAPOLG, PAQR8, PARP16, PASK, PATZ1, PBRM1, PBX1, PCED1A, PCNX3, PCNX4, PCSK6, PCYT2, PDCD11, PDCD7, PDE3B, PDE4DIP, PDK2, PDK3, PDLIM5, PDP1, PDPR, PDRG1, PDXDC1, PDZD4, PDZD8, PECR, PEDS1, PELO, PEX5, PGAP3, PGPEP1, PHACTR4, PHAF1, PHC3, PHF3, PHF8, PHIP, PHRF1, PHTF2, PIAS4, PICK1, PIGK, PIGL, PIGU, PIGV, PIK3CA, PIK3CB, PIKFYVE, PINX1, PIP5K1C, PKD1, PKNOX1, PKP4, PLA2G12A, PLA2G6, PLAA, PLAGL1, PLAGL2, PLBD2, PLEKHA1, PLEKHB1, PLPP5, PMAIP1, PMPCA, PNMA1, PNPLA8, POC5, POGK, POGZ, POLA2, POLD1, POLD3, POLE, POLM, POLR2D, POLR3E, POM121, POMGNT1, POU2AF1, PPFIBP2, PPIL4, PPIP5K2, PPM1D, PPM1K, PPME1, PPP1R12B, PPP1R16B, PPP2R2D, PPP2R5E, PPRC1, PRDM4, PREP, PRKAR1B, PRKAR2A, PRKD3, PRKX, PRMT7, PRP4K, PRPF4, PRR33, PRRC1, PRRG4, PRTN3, PRXL2B, PSKH1, PSMD5, PSMG4, PTAR1, PTCD3, PTGS2, PTPN23, PUDP, PURB, PUS3, PWWP2A, PYROXD1, QTGAL, QTRT1, QTRT2, R3HDM1, RAB12, RAB21, RAB22A, RAB2B, RAB3GAP1, RAB3GAP2, RAB3IP, RAB40C, RABEP1, RABGAP1, RABIF, RABL2B, RABL3, RAD17, RAD9A, RALGAPB, RALGPS2, RAPGEF6, RASA1, RASSF4, RASSF7, RAVER1, RB1, RBBP5, RBM12, RBM15B, RBM18, RBM19, RBM27, RBM28, RBM4B, RBMXL1, RC3H1, RCAN1, RCAN3, RCC1, RCC1L, RCE1, RCHY1, RCN1, RDH14, REC8, RECQL5, RELCH, REM2, REST, RETSAT, REV1, REV3L, RFK, RFT1, RFX1, RHNO1, RHOU, RIC1, RIOK1, RIOX2, RIPK2, RITA1, RLF, RLIM, RMDN3, RMND1, RMND5B, RNASE3, RNF103, RNF121, RNF125, RNF168, RNF169, RNF175, RNF2, RNF214, RNF216, RNFT1, RNMT, RNPC3, RORA, RPGR, RPH3A, RPRD1A, RPRD1B, RPRD2, RPS10-NUDT3, RPS6KA5, RPS6KB1, RPUSD1, RPUSD4, RRAGB, RRAGD, RRM2, RRN3, RRP1, RRP1B, RRP9, RSBN1, RSPRY1, RSRC1, RTN1, RUBCN, RUNX2, RUSF1, RYK, S100PBP, SAMD1, SAMD8, SAMTOR, SAP130, SAP25, SAR1B, SAXO6, SBNO1, SCAF4, SCAMP1, SCARF1, SCCPDH, SCOC, SCRIB, SCRN2, SCYL2, SDCCAG8, SDE2, SEC23A, SEC23IP, SEC24B, SEC24D, SECISBP2L, SELENON, SELP, SENP2, SENP7, SEPHS1, SEPTIN11, SEPTIN5, SERTAD1, SESN2, SETD1B, SFI1, SFT2D2, SFXN1, SFXN5, SGMS1, SGPL1, SGPP1, SGSM2, SGTB, SH2B1, SH2D1B, SH3BGRL2, SH3YL1, SHISAL2A, SHLD2, SIDT1, SIKE1, SIN3B, SIPA1L2, SIRAL1, SIRAL2, SIRT1, SLC12A7, SLC16A5, SLC16A6, SLC25A24, SLC25A40, SLC25A46, SLC25A53, SLC2A6, SLC30A9, SLC31A1, SLC35A1, SLC35A5, SLC35B2, SLC35B3, SLC35C1, SLC35F5, SLC35F6, SLC37A1, SLC37A2, SLC39A11, SLC39A13, SLC41A3, SLC48A1, SLC49A4, SLC52A2, SLC67A2, SLC7A6, SLC7A6OS, SLC8A1, SLC9A6, SLC9A8, SLCO4C1, SLFN11, SMAD3, SMAD4, SMAD7, SMC5, SMCR8, SMG6, SMG9, SMIM15, SMPD2, SMU1, SMYD3, SNAI3, SNAPC2, SNAPC3, SNIP1, SNTB1, SNX13, SNX19, SNX4, SORBS3, SORD, SOS1, SOWAHD, SP140L, SP4, SPART, SPATA2L, SPINT1, SPOUT1, SPPL2B, SPSB2, SPTY2D1, SRBD1, SREK1, SSH1, SSH3, ST3GAL3, ST3GAL5, ST6GALNAC6, STAG1, STAM2, STAU2, STEEP1, STIM2, STIMATE, STK11IP, STK32C, STRIP1, STX18, STX7, STYX, SUCLA2, SUDS3, SUN1, SUPT7L, SUZ12, SVIP, SWAP70, SYAP1, SYNGR1, SYNJ1, SYTL2, SZT2, TAB1, TAB3, TAF4, TAOK1, TAPT1, TARBP1, TARBP2, TARS2, TASOR2, TBC1D13, TBC1D3L, TBC1D8, TBL2, TBP, TCAIM, TCEAL4, TCERG1, TCF12, TCF7L2, TDG, TDP1, TENT5A, TEPSIN, TERF1, TESK1, TET3, TFAM, TGFBR3, TGIF2, THAP1, THBS1, THOP1, THRA, THTPA, TIAM1, TIFA, TIGD3, TIMM10B, TIMM29, TIMM44, TIRAP, TJAP1, TK2, TKFC, TLK1, TMCO6, TMED8, TMEM102, TMEM107, TMEM121B, TMEM129, TMEM170A, TMEM170B, TMEM184C, TMEM185A, TMEM185B, TMEM186, TMEM187, TMEM204, TMEM229B, TMEM254, TMEM260, TMEM39B, TMEM41B, TMEM42, TMEM87B, TMF1, TMLHE, TMX3, TNF, TNFRSF10B, TNFRSF25, TNFRSF8, TNIK, TNPO2, TNRC6A, TNRC6B, TOMM34, TOP1MT, TOP3A, TOPBP1, TOR1AIP2, TOR4A, TP53BP2, TP53I13, TP53I3, TP53INP2, TPD52, TPMT, TPRA1, TRABD2A, TRAF1, TRAF2, TRAF3, TRAF3IP2, TRAF5, TRAK1, TRAPPC11, TRAPPC2, TRAPPC9, TRERF1, TRIM34, TRIM35, TRIM39, TRIM41, TRIM44, TRIM52, TRIQK, TRMT1, TRMT10C, TRMT1L, TRMU, TRPM7, TRRAP, TSLIG2, TSLIG3A, TSLIG3B, TSPAN31, TSPAN4, TSPYL2, TTC14, TTC31, TTC32, TTC4, TTI2, TTLL12, TTLL3, TTYH3, TUBB6, TUBGCP6, TXK, TXLNA, TYMS, UBA6, UBASH3A, UBASH3B, UBE2E2, UBE3B, UBE3C, UBE4A, UBR3, UBXN7, UCHL5, UCKL1, UFL1, UGCG, UHRF2, ULK3, UNC119B, UNG, UNK, UNKL, UQCC1, USF3, USP14, USP24, USP36, USP38, USPL1, UTP14A, UTP23, UTP4, UVRAG, VAMP1, VAPB, VAV3, VCPKMT, VDR, VEZT, VGLL4, VILL, VIPAS39, VIPR1, VMA21, VNN1, VPS13B, VPS36, VPS37A, VPS37C, VPS45, VPS53, VPS54, VPS9D1, VRK2, VTI1A, WBP4, WDR11, WDR33, WDR37, WDR43, WDR44, WDR5, WDR55, WDR59, WDR75, WDR83, WDR91, WRAP53, WWP1, XIAP, XPO5, XPOT, XRRA1, YAF2, YEATS2, YEATS4, YIPF5, YOD1, YPEL2, ZACN, ZBTB11, ZBTB14, ZBTB2, ZBTB22, ZBTB33, ZBTB38, ZC3H12A, ZC3H3, ZC3H7B, ZCCHC8, ZDHHC17, ZDHHC2, ZEB1, ZFC3H1, ZFP62, ZFP90, ZFX, ZFYVE26, ZHX2, ZKSCAN1, ZMIZ2, ZMYND11, ZNF117, ZNF12, ZNF140, ZNF148, ZNF160, ZNF200, ZNF211, ZNF281, ZNF292, ZNF319, ZNF333, ZNF335, ZNF33B, ZNF354A, ZNF362, ZNF395, ZNF408, ZNF429, ZNF451, ZNF506, ZNF544, ZNF552, ZNF561, ZNF564, ZNF639, ZNF646, ZNF671, ZNF692, ZNF7, ZNF700, ZNF707, ZNF740, ZNF75A, ZNF76, ZNF770, ZNF776, ZNF780A, ZNF800, ZNF875, ZNG1F, ZNRF2, ZRANB1, ZSCAN16, ZSCAN32, ZSWIM6, ZXDC

Column: DataSheet1.xlsx-HZ_specific-KO_name
Genes (585): ABAT, ABCC3, ABCC5, ABCF2, ABHD13, ABLIM1, ABO, ACAD10, ACAD8, ACOT7, ACP3, ADAMTSL4, AEBP2, AFF3, AFF4, AFG2B, AGK, AHR, AKR1C3, ALG2, ALG6, ALKBH6, ALOX12, AMBRA1, ANKFY1, ANKRA2, ANKRD27, APC, APEX2, AQR, ARAP2, ARHGAP19, ARID2, ARIH1, ARL1, ARMC6, ARSG, ASB6, ASB7, ASCC3, ATAD1, ATF5, ATG16L1, ATG5, ATP2A1, AZU1, B3GNT5, BATF, BCAS3, BCL11B, BLOC1S5, BMF, BNIP1, BNIP3, BOLA1, BORCS7, BPI, BRAF, BRAT1, BRD3, BRD9, BRPF1, BRPF3, C19orf12, C1QA, C4BPA, CACNA2D4, CACTIN, CAD, CALU, CAPN15, CAPN7, CARD6, CARD9, CASP10, CASP6, CASP7, CASP9, CBX6, CCDC50, CCDC61, CCDC88A, CCNT1, CCSAP, CD180, CD19, CD28, CD59, CD84, CDC73, CDK5, CEBPE, CEP120, CEP164, CEP170, CEP192, CES2, CFAP298, CFAP45, CGAS, CHD1L, CHST2, CIITA, CKAP5, CLCN7, CLIC4, CLN5, CLN6, CLSTN3, CNST, CNTROB, COG2, COG5, COG8, COMMD10, COMMD2, CPT2, CSNK1E, CTC1, CTDSPL2, CTNS, CTSG, CUL2, CXXC5, CYB561, CYP2R1, DAPK1, DARS1, DBR1, DCP1A, DDHD2, DDX28, DDX60, DHRS3, DHRSX, DHX57, DLG1, DNAJA3, DNAJB9, DNAJC11, DNAJC13, DNAJC14, DNAJC2, DNAL4, DNM1L, DNMT3A, DPH2, DPP8, DSC2, DSE, DVL1, DYNC2I1, E4F1, EDC3, EIF2AK3, EIF4ENIF1, ELANE, ELK1, ELK3, ENDOD1, ENKUR, EP400, EPG5, EPHB6, ESAM, ESS2, ETV3, EXT1, EXT2, FAF1, FAM234A, FASN, FBXL12, FBXL15, FBXO28, FBXO46, FBXO8, FEM1B, FGD4, FKBPL, FLNA, FN3KRP, FNDC3A, FNTB, FOXO1, FTO, FXYD6, FYCO1, GAB3, GABPA, GABPB1, GALC, GALK2, GANC, GHRL, GNA15, GNAZ, GNB5, GPR107, GPR137, GPR174, GTPBP4, H2BC21, H6PD, HAUS8, HBS1L, HDAC6, HELZ, HERC2, HGSNAT, HMBOX1, HMG20A, HMGCS1, HPS6, HSD17B7, HTT, HUS1, IBTK, IL18BP, ING3, ING5, INPP4A, INTS12, INTS5, INTS9, IREB2, ISY1, ITGB5, ITLN1, ITPR2, KATNIP, KBTBD4, KCTD18, KCTD21, KCTD9, KIF3B, KIFAP3, KLC1, KLF4, KLHL36, KLHL6, KLHL7, KLHL8, KMT5A, KREMEN1, KRR1, KSR1, L3MBTL1, LEMD3, LEO1, LIG3, LINS1, LLGL1, LMBR1, LMNB1, LMTK2, LRRC8A, LSG1, LXN, LZTR1, MALT1, MAPK7, MAPK8, MARK1, MBD3, MBD5, MBIP, MCM6, MCU, MCUR1, MDC1, MED1, MED17, MED22, MED23, MED7, MEF2C, METTL14, METTL21A, MFAP3, MFAP3L, MFN1, MGAT2, MGAT5, MGLL, MIS12, MKKS, MMP8, MPO, MRM3, MRTO4, MTF1, MTG1, MTHFR, MTRR, MYL5, MYO15A, NACC2, NAGPA, NAIF1, NAT9, NAXD, NCAPH2, NCOA7, NDST1, NDUFC2, NDUFS1, NDUFV3, NFIC, NFX1, NKAP, NKTR, NLRX1, NMD3, NOP9, NRF1, NRG1, NSMF, NSRP1, NSUN3, NT5C3A, NUP188, ODF2, OGG1, OLFM4, OPA1, OPN3, ORC3, ORC4, ORC6, OSBP, OSM, OTUD1, OXCT1, OXR1, P2RY14, P3H1, P4HA1, PACS2, PAGR1, PALM2AKAP2, PAN2, PARP16, PASK, PATZ1, PBX1, PCSK6, PCYT2, PDE3B, PDP1, PDPR, PDZD4, PDZD8, PECR, PEDS1, PHRF1, PIAS4, PICK1, PIGK, PIGL, PIGU, PIKFYVE, PINX1, PKD1, PLAGL1, PLAGL2, PNPLA8, POC5, POLA2, POLD1, POLD3, POLE, POLM, POMGNT1, PPIL4, PPME1, PRDM4, PREP, PRKX, PRP4K, PRTN3, PSMD5, PTAR1, PTCD3, PTPN23, PURB, PYROXD1, QTRT1, RAB12, RAB21, RAB2B, RAB3GAP1, RABEP1, RABL3, RAD9A, RALGAPB, RAVER1, RB1, RBM12, RBM15, RBM18, RBM27, RBM4, RCAN3, RCC1, RCC1L, RCN1, RDH14, RECQL5, REM2, RETSAT, REV1, RFT1, RIC1, RIOK1, RIPK2, RNF125, RNF168, RNF169, RNFT1, RNMT, RNPC3, RPGR, RPH3A, RPUSD4, RRM2, RRP1, RRP9, RSPRY1, RTN1, RUBCN, RYK, SAMD8, SAMTOR, SAP130, SAP25, SCAMP1, SCARF1, SCOC, SCRIB, SCYL2, SDCCAG8, SDE2, SEC24B, SELENON, SENP7, SESN2, SFI1, SFXN5, SGPP1, SGTB, SH3BGR, SH3YL1, SIKE1, SIN3B, SLC16A5, SLC16A6, SLC25A46, SLC35A5, SLC35F5, SLC7A6, SMAD3, SMAD4, SMAD7, SMC5, SMCR8, SMG9, SMPD2, SMU1, SNAI3, SNAPC2, SNAPC3, SNIP1, SNX13, SNX19, SNX4, SORBS3, SP140, SP4, SPART, SPATA2, SPINT1, SPOUT1, SPPL2B, ST3GAL3, ST3GAL5, STAM, STAU1, STEEP1, STX18, STX7, STYX, SUPT7L, SUZ12, SVIP, SWAP70, SZT2, TAF4, TAPT1, TARBP2, TBC1D13, TBC1D3, TCF7L2, TDG, TDP1, TESK1, TGFBR3, TGIF2, THBS1, THOP1, THTPA, TIAM1, TIMM10B, TIMM44, TIRAP, TMEM107, TMEM129, TMF1, TMX3, TNFRSF25, TNIK, TOMM34, TOP1, TOP3A, TOPBP1, TP53I3, TP53INP2, TRAK1, TRAPPC11, TRIM35, TRIM39, TRIM41, TRIM44, TRIM52, TRRAP, TSLIG3B, TSPAN4, TTC32, TTI2, TTLL12, TUBB, UBE3B, UBE3C, UBE4A, UBR3, UBXN7, UFL1, UGCG, ULK3, UNC119, UNK, UNKL, USPL1, UTP23, UVRAG, VAMP1, VAV1, VEZT, VIPR1, VMA21, VPS13B, VPS54, WDR11, WDR37, WDR83, WDR91, XPO5, XPOT, XYLT2, YAF2, YEATS2, ZACN, ZBTB11, ZBTB14, ZBTB2, ZBTB38, ZC3H7A, ZCCHC8, ZEB1, ZHX2, ZNF148, ZNF335, ZNF408, ZNF451, ZSWIM6

Column: DataSheet1.xlsx-HZ_specific-Reactome_name
Genes (540): AAK1, AASDHPPT, ABCC3, ABCC5, ABHD17B, ABLIM3, ABRAXAS2, ACAD10, ACAD8, ACOT7, AEBP2, AFF4, AKR1C3, ALCAM, ALOX12, AMDHD2, ANKFY1, ANKRD27, ANO10, AP3M1, APBA2, APPL1, AQR, ARAP2, ARHGAP18, ARHGAP19, ARHGEF12, ARID2, ARIH1, ARMCX3, ASB6, ASB7, ASCC3, ASF1A, ASNS, ASXL2, ATF5, ATG16L1, B3GNT5, BLOC1S4, BLZF1, BNIP1, BOP1, BPNT1, BRF1, BRPF1, BRWD1, BTN2A2, C1QA, C4BPA, CA5B, CAD, CAPN15, CAPN7, CBX6, CC2D1B, CCDC88A, CCNT1, CCNT2, CD180, CD1C, CD226, CD274, CD84, CD99L2, CDC5L, CDC73, CEBPE, CEP164, CEP192, CES2, CGAS, CHCHD4, CHD1L, CHST2, CIAO3, CKAP5, CLCN3, CLCN7, CLEC10A, CNOT4, COPRS, COX11, COX15, CPSF2, CPT2, CRTAM, CRTC3, CSTF2T, CSTF3, CTC1, CTNNBIP1, CTNS, CXCL8, CXCR5, CXCR6, CXXC5, DAGLB, DAPK1, DARS1, DCP1A, DDHD2, DENND4C, DENND6A, DEPDC5, DHFR, DIMT1, DNAJB9, DNAJC11, DNAL4, DPH2, DPH7, DSE, DTYMK, DYNC1LI2, EAF1, ECI1, EDC3, EEFSEC, ELOA, EMG1, ENO2, EP400, EPB41L3, ERI1, ESAM, ESCO1, ETNK1, FAM120B, FBXL12, FBXL15, FBXL20, FBXW11, FCHO2, FEM1B, FEM1C, FGD4, FKBPL, FLCN, FLNB, FN3KRP, FNTB, FOXK2, FTO, FUZ, FXYD6, FYTTD1, G0S2, GABPA, GALC, GALNT11, GALNT6, GALNT7, GAPVD1, GATAD2B, GFM2, GNA15, GNPDA1, GPD2, GPR68, GPX7, GRK5, GSTM2, GSTM4, GTF2E1, GTF2F2, GTF2H1, HACD2, HAUS8, HBS1L, HGD, HIBADH, HIF1AN, HMGCS1, HSD17B7, HTT, HUS1, IARS1, ICE2, ICMT, IDH3A, IL18BP, IL21R, IMPA1, ING3, ING5, INO80, INPP4A, INSIG2, INTS12, INTS14, INTS5, INTS9, ISY1, ITLN1, IVD, KAT7, KBTBD7, KCNA3, KCNK6, KCNN4, KCTD13, KCTD7, KDM4C, KDM5B, KIF1C, KLC4, KLHL20, KLHL22, KLHL5, KLHL9, KLRC2, KMT5A, KRR1, LEO1, LIG3, LONRF1, LPAR5, LRFN1, LRRC41, LRRC8A, LRRC8C, LRRC8D, LTBP3, MAFK, MALT1, MAML2, MAP2K5, MARK4, MBD3, MBD5, MBIP, MBOAT1, MCM4, MCM6, MCU, MED1, MED14, MED17, MED21, MED22, MED23, MED7, METAP1, METTL14, METTL21A, MEX3C, MFAP3, MGAT5, MICA, MIGA2, MIS12, MKKS, MPP7, MRM3, MRPL57, MT1E, MTF1, MTF2, MTFMT, MTHFR, MTMR1, MTMR12, MTO1, MTRF1L, MYBBP1A, NAB1, NAPG, NAT10, NAXD, NDST1, NDUFS1, NDUFV3, NEDD4, NELFA, NELL2, NFIC, NFYA, NFYB, NHEJ1, NIPAL3, NLRC3, NOC4L, NOL6, NPIPB3, NR2C2, NR2C2AP, NRF1, NRG1, NSDHL, NT5C3B, NUS1, ODF2, OPN3, ORC3, ORC4, OSBP, OSM, OXCT1, OXER1, P2RY14, P3H1, P4HA1, PAFAH2, PAGR1, PAN2, PARP16, PBRM1, PBX1, PCYT2, PDCD11, PDCD7, PDLIM5, PDP1, PDPR, PHC3, PIGK, PIGL, PIGU, PIK3CB, PIP5K1C, PKNOX1, PLA2G12A, PLAGL1, PLEKHA1, PLPP5, PMPCA, PNPLA8, POLA2, POLD3, POLE, POLM, POLR2D, POM121, PPIL4, PPIP5K2, PPM1D, PPM1K, PPME1, PPP2R2D, PPP2R5E, PPRC1, PRKD3, PRKX, PRPF4, PRXL2B, PTCD3, PTPN23, PUDP, PUS3, QTGAL, QTRT1, QTRT2, RAB3IP, RABEP1, RABGAP1, RAD17, RAD9A, RALGAPB, RASA1, RBBP5, RBM28, RCAN3, RDH14, REC8, RETSAT, REV1, REV3L, RFK, RHNO1, RIOX2, RLIM, RNF103, RNF2, RNF216, RNMT, RNPC3, RPRD1A, RPRD1B, RPRD2, RRAGB, RRAGD, RRN3, RRP1, RRP9, RYK, SAMD8, SAMTOR, SAP130, SCOC, SCRIB, SDCCAG8, SENP2, SESN2, SETD1B, SFI1, SGMS1, SGPP1, SH2D1B, SIKE1, SIRT1, SLC12A7, SLC2A6, SLC31A1, SLC35B2, SLC35B3, SLC37A1, SLC52A2, SLC7A6, SLC8A1, SLC9A8, SMC5, SMG6, SMG9, SMPD2, SMYD3, SNAPC2, SNAPC3, SORBS3, SORD, SPINT1, SPPL2B, SPSB2, ST3GAL5, STX18, SUCLA2, SUN1, SUPT7L, SWAP70, SYNJ1, SZT2, TAF4, TAOK1, TARBP2, TBC1D13, TBP, TCF12, TDP1, TESK1, TET3, TGIF2, THOP1, THTPA, TK2, TKFC, TMEM129, TMEM186, TMF1, TNFRSF10B, TNFRSF25, TNFRSF8, TNIK, TNRC6B, TOP3A, TOPBP1, TP53BP2, TP53I3, TRAPPC11, TRAPPC9, TRIM34, TRIM35, TRIM39, TRIM41, TRMT1, TRMT10C, TRMU, TRPM7, TRRAP, TSLIG2, TSLIG3B, TSPYL2, TTLL12, TTYH3, TUBGCP6, TXLNA, TYMS, UBA6, UBE2E2, UBE3B, UBE3C, UBE4A, UCKL1, UFL1, UGCG, UHRF2, ULK3, UNKL, USP14, USP24, UTP14A, UTP4, VCPKMT, VIPR1, VPS36, VPS37A, VPS37C, VPS54, WBP4, WDR11, WDR33, WDR43, WDR5, WDR59, WDR75, WDR83, WDR91, WWP1, YAF2, YEATS2, YEATS4, YOD1, ZEB1, ZFP90, ZKSCAN1, ZNF140, ZNF160, ZNF200, ZNF211, ZNF333, ZNF335, ZNF33B, ZNF354A, ZNF429, ZNF506, ZNF544, ZNF552, ZNF561, ZNF564, ZNF671, ZNF692, ZNF700, ZNF707, ZNF740, ZNF75A, ZNF770, ZNF776, ZNF875, ZNRF2, ZRANB1, ZSCAN32

Column: DataSheet1.xlsx-HZ_specific-DisGeNET_name
Genes (1316): A1BG, AAK1, AASDHPPT, ABAT, ABCB7, ABCC3, ABCC5, ABCD1, ABCD4, ABCE1, ABCF2, ABITRAM, ABLIM3, ABO, ABRAXAS2, ACAD10, ACAD8, ACBD5, ACCS, ACOT7, ACP3, ACVR1B, ADAMTSL4, ADAP2, AEBP2, AEN, AFF3, AFF4, AFG2B, AGAP3, AGFG2, AGGF1, AGK, AGPS, AHR, AIG1, AKAP9, AKIP1, AKR1C3, ALCAM, ALDH18A1, ALDH3A2, ALG2, ALG6, ALKBH6, ALOX12, AMBRA1, AMDHD2, AMPD3, ANAPC1, ANAPC4, ANGEL2, ANKFY1, ANKRA2, ANKRD27, ANO10, ANO6, ANTKMT, AP3M1, AP5M1, APBA2, APC, APEX2, APOBEC3F, APPL1, AQR, ARAP2, ARB2A, ARHGAP18, ARHGAP19, ARHGEF12, ARHGEF7, ARID2, ARIH1, ARK2N, ARL1, ARMC6, ARMCX3, ARPC4-TTLL3, ARRDC4, ARSD, ARSG, ASB6, ASCC3, ASF1A, ASNS, ASTE1, ASXL2, ATAD1, ATF5, ATF7, ATF7IP2, ATG16L1, ATG5, ATL2, ATP13A3, ATP2A2, ATP8A1, ATXN3, ATXN7L3B, AZU1, B3GNT5, BAHD1, BANK1, BATF2, BBX, BCAS3, BCAT2, BCL11B, BCS1L, BEX2, BKGD, BLOC1S4, BLOC1S5, BLZF1, BMF, BMI1, BMX, BNIP1, BNIP3, BOD1, BOP1, BORCS5, BORCS7, BPI, BPNT1, BRAF, BRAT1, BRCC3, BRD10, BRD3, BRD9, BRF1, BRPF1, BRWD1, BRWD3, BTN2A2, C14orf93, C19orf12, C1QA, C21orf91, C2orf42, C4BPA, C6orf120, C8orf33, CACNA2D4, CACUL1, CAD, CALU, CAPN15, CAPN7, CARD6, CARD9, CARMIL2, CASP10, CASP6, CASP7, CASP9, CBX6, CCDC125, CCDC126, CCDC137, CCDC186, CCDC25, CCDC50, CCDC88A, CCDC91, CCDC93, CCN3, CCNT1, CCNT2, CD180, CD19, CD1C, CD226, CD274, CD28, CD40, CD40LG, CD59, CD84, CD99L2, CDC14A, CDC23, CDC5L, CDC73, CDK5, CDKL1, CDKN2AIP, CDR2, CDYL, CEACAM1, CEACAM8, CEBPE, CENATAC, CEP120, CEP164, CEP170, CEP192, CES2, CFAP298, CFAP45, CGAS, CHCHD4, CHD1L, CHORDC1, CHST2, CIAO3, CIITA, CKAP5, CKLF-CMTM1, CLCN3, CLCN7, CLDN5, CLEC10A, CLIC4, CLN5, CLN6, CLSTN3, CLUH, CMTR2, CNNM3, CNOT4, CNOT6, CNOT9, CNST, CNTNAP3, CNTROB, COG2, COG3, COG5, COG8, COL18A1, COL9A2, COMMD10, COPRS, COPS7B, COQ2, COX11, COX15, CPEB2, CPNE5, CPSF2, CPT2, CRACR2A, CRIP2, CRISP3, CRTAM, CRTC3, CRY2, CSAD, CSNK1E, CSTF2T, CSTF3, CTC1, CTDSPL, CTDSPL2, CTNNBIP1, CTNS, CTSG, CTTN, CUEDC1, CUL2, CWF19L1, CXCL5, CXCL8, CXCR5, CXCR6, CXXC5, CYB561, CYB561D1, CYFIP1, CYP2R1, DAGLB, DAPK1, DARS1, DBR1, DCP1A, DDHD2, DDX19A, DDX28, DDX60, DEMA1, DENND6A, DEPDC5, DESI1, DHFR, DHRS3, DHTKD1, DHX57, DIMT1, DIPK2A, DLG1, DNAJA3, DNAJB9, DNAJC11, DNAJC13, DNAJC14, DNAJC2, DNAL4, DNM1L, DNMT3A, DPH2, DPH7, DPP4, DPP8, DSC2, DSE, DTYMK, DUSP16, DUSP7, DVL2, DVL3, DYNC1LI2, DYNC2I1, DYRK2, E4F1, EAF1, ECD, ECI1, EDC3, EDRF1, EEFSEC, EFL1, EIF2AK3, EIF4ENIF1, EIPR1, ELANE, ELAPOR1, ELAVL1, ELK1, ELK3, ELK4, ELMOD2, ELMOD3, ELOA, EMG1, ENDOD1, ENG, ENKUR, ENO2, ENTR1, EP400, EPB41L3, EPG5, EPHB6, ERI1, ERLIN2, ERMAP, ESAM, ESCO1, ESS2, ETNK1, ETV3, EXOC2, EXOC8, EXOSC2, EXT1, EXT2, F2R, FAF1, FAM114A2, FAM120B, FAM168A, FAM193A, FAM217B, FAM219B, FAM228B, FAM234A, FAM3C, FAM76B, FASN, FASTKD3, FBRSL1, FBXL20, FBXO28, FBXO46, FBXO8, FBXW11, FCHO2, FEM1B, FEM1C, FGD4, FHL1, FKBPL, FLCN, FLNB, FN3KRP, FNDC3A, FNTB, FOXJ2, FOXJ3, FOXK2, FOXO1, FRMD3, FTO, FUZ, FXYD6, FYCO1, FYTTD1, FZR1, G0S2, GAB3, GABPA, GABPB1, GALC, GALK2, GALNT11, GALNT6, GALNT7, GANC, GAPVD1, GASK1B, GATAD2B, GATB, GATD1, GBE1, GFM2, GGT1, GHRL, GLCCI1, GMFB, GNA15, GNAZ, GNB5, GNPDA1, GOLM1, GORASP1, GOSR1, GPATCH8, GPD2, GPR107, GPR137B, GPR155, GPR174, GPR21, GPR68, GPX7, GRK5, GSAP, GSE1, GSTM2, GSTM4, GSTZ1, GTF2A1, GTF2F2, GTF2H1, GTPBP4, H2AX, H2BC17, H2BC18, H2BC8, H4C14, H6PD, HACD2, HACL2, HAUS8, HBS1L, HDAC6, HEATR5A, HEATR5B, HELZ, HERC2, HGD, HGSNAT, HIBADH, HIF1AN, HINT3, HIP1R, HIVEP1, HLA-DQB2, HMBOX1, HMG20A, HMGCS1, HPS6, HSD17B7, HSDL1, HSPA14, HTT, HUS1, IARS1, IBTK, ICE2, ICMT, IDH3A, IER5, IFFO1, IFFO2, IFT57, IGF1R, IGSF8, IKZF5, IL15RA, IL18BP, IL21R, IL6ST, IMPA1, ING3, ING5, INIP, INO80, INPP4A, INPP5B, INSIG2, INTS12, INTS14, INTS5, INTS9, IPO11, IPO7, IREB2, ISOC1, ITGA6, ITGB5, ITLN1, ITPR2, IVD, JPT2, KAT7, KATNIP, KBTBD4, KBTBD7, KCNA3, KCNK6, KCNN4, KCTD10, KCTD13, KCTD17, KCTD18, KCTD21, KCTD7, KCTD9, KDM4A, KDM4C, KDM5B, KIAA0586, KIF1C, KIF3B, KIFAP3, KLC4, KLF4, KLHL20, KLHL22, KLHL24, KLHL5, KLHL6, KLHL7, KLHL8, KLHL9, KLRC2, KMT5A, KPNA3, KPNA6, KREMEN1, KRR1, KSR1, KYNU, L3MBTL2, LDAF1, LDLRAD4, LEMD3, LEO1, LETM2, LGALSL, LIG3, LINS1, LLGL2, LMAN1, LMBR1, LMNB2, LMTK1, LMTK2, LOC112694756, LONP2, LONRF1, LPAR5, LPIN1, LRRC28, LRRC41, LRRC42, LRRC47, LRRC8A, LRRC8C, LRRC8D, LSG1, LTBP3, LTO1, LXN, LY75, LYRM2, LYSMD3, LZTR1, MAFK, MAGED1, MAGEH1, MAIP1, MALT1, MAML2, MAN2A1, MAP2K5, MAP3K13, MAP3K14, MAP3K4, MAPK13, MAPK7, MAPK8, MAPK9, MAPKAPK5, MARCHF5, MARCHF9, MARK4, MAVS, MBD3, MBD5, MBIP, MBOAT1, MBTD1, MCM4, MCM6, MCTP1, MCU, MCUR1, MDC1, MDM4, MED1, MED14, MED17, MED21, MED22, MED23, MED7, MEF2C, MESD, METAP1, METTL14, METTL16, METTL21A, MEX3C, MFAP3, MFAP3L, MFN1, MGAT2, MGAT5, MGLL, MICA, MIDEAS, MIEF1, MIGA2, MIS12, MKKS, MMP8, MNT, MOCS2, MON2, MPO, MPP7, MS4A3, MSANTD3, MSTO1, MT1E, MTA1, MTF1, MTF2, MTFMT, MTG1, MTHFR, MTMR1, MTMR11, MTMR12, MTO1, MTOR, MTRF1L, MTRR, MUTYH, MYBBP1A, MYCL, MYL5, N4BP2L1, NAALADL1, NAB1, NACC1, NACC2, NAGPA, NAIF1, NAPG, NAT10, NAT9, NAXD, NBPF10, NCAPH2, NCBP1, NCOA7, NDRG2, NDST1, NDUFS1, NDUFV3, NEDD4, NELFA, NELL2, NFATC2IP, NFIC, NFS1, NFX1, NFYA, NFYB, NHEJ1, NIBAN2, NIBAN3, NIF3L1, NIPAL3, NIPSNAP3A, NKAP, NKTR, NLRC3, NLRX1, NMD3, NOL4L, NOL6, NOP9, NPAT, NPIPB3, NR2C2, NR2C2AP, NRF1, NRG1, NSDHL, NSG1, NSMF, NSRP1, NSUN3, NT5C3B, NTHL1, NUP107, NUP188, NUS1, ODF2, OGFOD1, OGG1, OLFM4, OLIG1, OPA1, OPN3, ORC3, ORC4, ORC6, OSBP, OSM, OTUD1, OTULINL, OXCT1, OXER1, OXR1, P2RY14, P3H1, P4HA1, PACS2, PAFAH2, PAGR1, PALM2AKAP2, PAN2, PAPOLG, PAQR8, PASK, PATZ1, PBRM1, PBX1, PCNX3, PCSK6, PCYT2, PDCD11, PDCD7, PDE3B, PDK2, PDK3, PDLIM5, PDP1, PDPR, PDRG1, PDXDC1, PDZD4, PDZD8, PECR, PEDS1, PELO, PEX5, PGAP3, PGPEP1, PHACTR4, PHAF1, PHC3, PHF3, PHF8, PHRF1, PHTF2, PIAS4, PICK1, PIGK, PIGL, PIGU, PIK3CA, PIK3CB, PIKFYVE, PINX1, PIP5K1C, PKD1, PKNOX1, PKP4, PLA2G12A, PLA2G6, PLAA, PLAGL1, PLAGL2, PLBD2, PLEKHA1, PLEKHB1, PLPP5, PMAIP1, PMPCA, PNMA1, PNPLA8, POC5, POLA2, POLD1, POLD3, POLE, POLM, POLR2D, POLR3E, POM121, POMGNT1, POU2AF1, PPIL4, PPIP5K2, PPM1D, PPM1K, PPME1, PPP1R12B, PPP1R16B, PPP2R2D, PPP2R5E, PPRC1, PRDM4, PREP, PRKAR1B, PRKAR2A, PRKD3, PRKX, PRP4K, PRPF4, PRRC1, PRRG4, PRTN3, PSKH1, PSMD5, PSMG4, PTCD3, PTPN23, PUDP, PURB, PUS3, PWWP2A, PYROXD1, QTGAL, QTRT1, RAB12, RAB21, RAB22A, RAB2B, RAB3GAP1, RAB3IP, RAB40C, RABEP1, RABIF, RABL2B, RABL3, RAD17, RAD9A, RALGAPB, RALGPS2, RAPGEF6, RASA1, RASSF4, RASSF7, RAVER1, RBBP5, RBM12, RBM15B, RBM19, RBM28, RBMXL1, RC3H1, RCAN1, RCAN3, RCC1, RCC1L, RCE1, RCHY1, RCN1, RDH14, REC8, RECQL5, RELCH, REM2, RETSAT, REV1, REV3L, RFK, RFT1, RFX1, RHNO1, RHOU, RIC1, RIOK1, RIOX2, RIPK2, RITA1, RLF, RLIM, RMDN3, RMND5B, RNASE3, RNF103, RNF121, RNF125, RNF168, RNF169, RNF175, RNF2, RNF214, RNF216, RNMT, RNPC3, RORA, RPGR, RPH3A, RPRD1A, RPRD1B, RPRD2, RPS10-NUDT3, RPS6KA5, RPS6KB1, RRAGD, RRM2, RRN3, RRP1, RRP1B, RRP9, RSBN1, RSPRY1, RTN1, RUBCN, RUNX2, RUSF1, RYK, S100PBP, SAMD1, SAMD8, SAP130, SAR1B, SBNO1, SCAF4, SCAMP1, SCARF1, SCOC, SCRIB, SCRN2, SCYL2, SDCCAG8, SEC23A, SEC23IP, SEC24B, SEC24D, SECISBP2L, SELENON, SELP, SENP2, SENP7, SEPHS1, SEPTIN11, SEPTIN5, SERTAD1, SESN2, SETD1B, SFI1, SFXN1, SFXN5, SGMS1, SGPP1, SGSM2, SGTB, SH2D1B, SH3BGRL2, SH3YL1, SHISAL2A, SHLD2, SIDT1, SIKE1, SIN3B, SIRAL2, SIRT1, SLC12A7, SLC16A5, SLC16A6, SLC25A24, SLC25A40, SLC25A46, SLC2A6, SLC30A9, SLC31A1, SLC35A1, SLC35A5, SLC35B2, SLC35B3, SLC35C1, SLC35F5, SLC35F6, SLC37A1, SLC37A2, SLC39A11, SLC39A13, SLC48A1, SLC49A4, SLC52A2, SLC67A2, SLC7A6, SLC7A6OS, SLC8A1, SLC9A8, SLCO4C1, SMAD3, SMAD4, SMAD7, SMC5, SMCR8, SMG6, SMG9, SMPD2, SMU1, SMYD3, SNAI3, SNAPC2, SNIP1, SNTB1, SNX13, SNX19, SORBS3, SORD, SOS1, SP140L, SP4, SPART, SPATA2L, SPINT1, SPOUT1, SPPL2B, SPSB2, SPTY2D1, SRBD1, SREK1, SSH1, SSH3, ST3GAL3, ST3GAL5, STAG1, STAM2, STAU2, STEEP1, STIMATE, STK11IP, STK32C, STRIP1, STX18, STX7, STYX, SUCLA2, SUDS3, SUN1, SUPT7L, SUZ12, SVIP, SWAP70, SYNGR1, SYNJ1, SYTL2, SZT2, TAB1, TAB3, TAF4, TAOK1, TAPT1, TARBP1, TARBP2, TARS2, TBC1D3, TBC1D8, TBL2, TBP, TCAIM, TCEAL4, TCF12, TCF7L2, TDG, TDP1, TENT5A, TEPSIN, TESK1, TET3, TFAM, TGFBR3, TGIF2, THAP1, THBS1, THOP1, THRA, TIAM1, TIMM44, TIRAP, TJAP1, TK2, TKFC, TLK1, TMCO6, TMEM102, TMEM107, TMEM121B, TMEM129, TMEM170A, TMEM170B, TMEM184C, TMEM185A, TMEM186, TMEM187, TMEM204, TMEM229B, TMEM254, TMEM260, TMEM41B, TMEM87B, TMF1, TMX3, TNF, TNFRSF10B, TNFRSF25, TNFRSF8, TNIK, TNPO2, TNRC6A, TNRC6B, TOMM34, TOP1MT, TOP3A, TOPBP1, TOR1AIP2, TOR4A, TP53BP2, TP53I13, TP53I3, TP53INP2, TPD52, TPMT, TPRA1, TRABD2A, TRAF1, TRAF2, TRAF5, TRAK1, TRAPPC11, TRAPPC9, TRERF1, TRIM34, TRIM35, TRIM39, TRIM41, TRIM44, TRIM52, TRIQK, TRMT1, TRMT10C, TRMU, TRPM7, TRRAP, TSLIG2, TSLIG3A, TSLIG3B, TSPAN31, TSPAN4, TSPYL2, TTC14, TTC4, TTI2, TTLL12, TTYH3, TUBB6, TUBGCP6, TXK, TXLNA, TYMS, UBA6, UBASH3A, UBASH3B, UBE2E2, UBE3B, UBE3C, UBE4A, UBR3, UBXN7, UCHL5, UCKL1, UFL1, UGCG, UHRF2, ULK3, UNC119B, UNG, UNK, UNKL, UQCC1, USF3, USP14, USP24, USP36, USP38, USPL1, UTP14A, UTP23, UTP4, UVRAG, VAMP1, VAPB, VAV3, VDR, VEZT, VGLL4, VILL, VIPAS39, VIPR1, VMA21, VNN1, VPS13B, VPS36, VPS37A, VPS37C, VPS54, VPS9D1, VRK2, WBP4, WDR11, WDR37, WDR43, WDR5, WDR59, WDR83, WRAP53, WWP1, XIAP, XPO5, XPOT, YAF2, YEATS2, YEATS4, YIPF5, YOD1, YPEL2, ZACN, ZBTB11, ZBTB14, ZBTB2, ZBTB22, ZBTB33, ZBTB38, ZC3H12A, ZC3H3, ZC3H7B, ZCCHC8, ZDHHC17, ZDHHC2, ZEB1, ZFC3H1, ZFP90, ZFX, ZHX2, ZKSCAN1, ZMIZ2, ZMYND11, ZNF117, ZNF12, ZNF140, ZNF148, ZNF160, ZNF281, ZNF292, ZNF333, ZNF335, ZNF354A, ZNF362, ZNF395, ZNF408, ZNF429, ZNF451, ZNF506, ZNF544, ZNF561, ZNF639, ZNF646, ZNF671, ZNF692, ZNF7, ZNF740, ZNF75A, ZNF76, ZNF800, ZNF875, ZNRF2, ZRANB1, ZSWIM6, ZXDC
